Paper: PMC5798828
Gene lists read by software from the paper's tables and supplementary files (Rummagene). Names were converted to human gene symbols, whatever the organism studied; row order is not kept.

Column: pone.0192199.s007.xlsx-105CpGs_location-Unnamed_3
Caption: The positions of the 105 CpGs probed in Illumina 450K array are shown in **S5 Table**  Locations of 105 CpGs associated with cognitive appraisal.(XLSX)  Click here for additional data file
Genes (26): ACSBG1, CD28, CD3E, FASLG, HLA-B, HLA-DMB, HLA-DQA1, HLA-DQB1, HLA-DRB1, HLA-E, HLA-G, IFNGR2, IL1R1, IRF1, JAK2, MAP3K14, NFKBIA, PIK3CD, PIK3R2, PIK3R5, PIK3R6, PRKCH, SLC27A1, SOCS1, TNFRSF1A, TNFRSF1B

Column: pone.0192199.s009.xlsx-CPepSecretion-Supplementary_Table_7_DNA_methylation_of_genes_mediated_the_effect_of_objective_hardship_on_C-peptide_Outcome
Caption: predicted higher C-peptide through DNA methylation (i.e., the value of coefficient a*b is positive) (**S7 Table**)  DNA methylation of genes mediated the effect of objective hardship on C-peptide Outcome.(XLSX)  Click here for additional data file
Genes (22): ACSL6, BCL2, CD247, CD28, CD36, CD3D, CD3E, CD3G, FASLG, HLA-DMB, HLA-DOB, HLA-E, IL1RAP, IRF1, LTA, MAP3K14, MAPK14, NFKBIA, PIK3CD, PIK3R3, PRKCH, TNFRSF1B

Column: pone.0192199.s004.xlsx-75_CpGs-Unnamed_1
Caption: objective hardship were selected from the type 1 and 2 diabetes mellitus pathway, respectively (**S2 Table**)  CpGs associated with objective hardship were selected from the type 1 and 2 diabetes mellitus pathway (The overlapping CpGs were highlighted in bold).(XLSX)  Click here for additional data file
Genes (26): ACSL6, BCL2, CD247, CD28, CD36, CD3D, CD3E, CD3G, FASLG, HLA-DMB, HLA-DOB, HLA-E, IL1RAP, IRF1, LTA, MAP3K14, MAPK10, MAPK14, NFKBIA, PIK3CD, PIK3R2, PRKAG2, PRKCH, PRKCZ, SOCS1, TNFRSF1B

Column: pone.0192199.s006.xlsx-Diabetes_Conseq-Unnamed_1
Caption: cognitive appraisal were selected from the type 1 and 2 diabetes mellitus pathway, respectively (**S4 Table**)  CpGs associated with cognitive appraisal were selected from the type 1 and 2 diabetes mellitus pathway (The overlapping CpGs were highlighted in bold).(XLSX)  Click here for additional data file
Genes (41): ACSBG1, ACSL3, ACSL6, CD247, CD28, CD3D, CD3E, CD3G, FASLG, GCK, HLA-B, HLA-DMB, HLA-DQA1, HLA-DQB1, HLA-DRB1, HLA-E, HLA-G, IFNGR2, IL1R1, IL1RAP, IRF1, JAK2, LTA, MAP3K14, MAPK10, MAPK14, NFKBIA, PIK3CD, PIK3R2, PIK3R5, PIK3R6, PRF1, PRKAG1, PRKAG2, PRKCH, PRKCZ, SLC27A1, SOCS1, STAT1, TNFRSF1A, TNFRSF1B
